Source: Rummagene, which extracts columns of genes from supplementary tables. Genes are given as human symbols even where the study used another organism, and not in the table's order.

Genes (1573): UBE2F, LAP3, TIMM17A, ERGIC3, CNOT2, EID1, CTBP2, PDCD2, BLOC1S4, RNF220, PA2G4, WDR83OS, UPP1, CD82, GTF3A, SIAH2, CFP, CHTF8, CDC40, RNASE6, PTGDS, RNF7, OGFRL1, ID2, ABCA1, HDAC1, NFATC2, GSTK1, ATP5IF1, ARPC1A, HIF1A, VAMP8, BLVRB, XRCC5, TALDO1, PSMD7, FKBP2, HCK, MRPS6, COMMD6, LTB, SRSF2, GNG2, HTATIP2, SLC16A3, CCDC167, HLA-DQA1, ARIH1, CD55, ANXA1, LUC7L2, MAP2K3, SPG21, BNIP3L, S100A6, ZNF267, NDUFB9, PABPC4, NDUFC1, BID, ADM, KDM6B, RBM25, MGST3, RALGDS, SRSF3, MRPS23, MEF2C, MBNL2, LY6E, ACTB, UAP1, MRPS12, ARPC3, FGFBP2, CLNS1A, GEM, LAIR2, RASSF4, CCL20, NLRP1, MTHFR, THEMIS2, SERINC1, TMEM219, ATF3, OSBPL8, UBB, RTRAF, CD48, RPS10, EEF1B2, TBCC, OLR1, SUN2, UBALD2, TNFRSF18, RPS13, BTN3A2, ZC3H12A, UBE2B, RPS3A, SELENOW, CYTIP, NRG1, PLBD1, MAPRE2, FMNL1, RNF138, HBP1, TRAPPC5, MAP3K7CL, RAP1GAP2, ARPC1B, MESD, ATP6V0E1, NR1D2, KCTD12, KDELR1, SLC7A7, CHD7, MRPS18B, SLC25A3, FGR, PPP1CA, PRDX1, KLRD1, PCBP1, RNASEK, RAB32, TPRA1, RAB30, CCDC32, CTSB, GLRX5, CD2, DRAP1, RHOC, ARHGDIA, VIM, ATP5MC1, RAB8B, S100A10, IRF7, IFITM1, ATP1A1, AFF4, EAF2, SNRNP70, PRELID1, C19orf53, LAT, HLA-E, VPS37B, THBS1, PYURF, ECI1, ICAM2, CCDC85B, NDUFS2, HLA-DRB1, SPTY2D1, TTC19, TKT, FIBP, GRSF1, JOSD1, MTMR6, EIF4A1, RSRP1, DNAJB4, DNM2, DUSP2, AP2M1, CDA, GALNT2, TMED9, TAF10, RAB20, SAMD9L, TADA3, TRIO, PF4, LILRA5, LY9, CHD2, STAB1, EPSTI1, TNF, IDH2, GNAS, CD79A, ZFAND2A, SERPINB6, SPAG9, BCAS2, CIRSR, MGAT5, COL19A1, HSPA6, RCSD1, LCP2, MYL12B, ALDH2, PER1, ETS2, CD6, SPCS1, ICAM1, FES, TSC22D4, SRP14, LAPTM5, HLA-DPA1, TUBA1B, THRAP3, FBXW5, CSF1R, ALOX5AP, ANXA4, SLC25A11, NSG1, CYC1, TWF2, STAT1, MT-ND5, DCTN6, ARHGEF1, G0S2, TNFSF10, RNF141, GEMIN7, GLRX, TLR10, TXNDC17, RANBP2, KIR3DL1, ADI1, CAPZA2, CTSW, NOSIP, CBR1, RPL5, CDC42SE1, WASF2, PPP1CB, BLOC1S2, CD3G, SCO2, GZMH, PNRC1, GIMAP5, ARHGAP9, BCL2L11, PSMB2, NCBP2AS2, PTPRC, LDLRAP1, SLC38A2, SLC20A1, MSRB1, MRPS24, RBX1, FYB1, MSL2, BLCAP, ETF1, HSPA1B, TAGAP, H2AC25, HIGD2A, MT-ND4L, CREBRF, SLC3A2, ADGRG1, TMEM14C, MAP3K8, AHSA1, HSPA1A, NKRF, CLEC2D, MCL1, MT-ND3, PSMB9, CSF3R, EMC6, PECAM1, HES1, MPEG1, WSB1, LGALS3, TLE4, S1PR1, INSIG1, RPL28, SEMA4D, ITPRIP, RPL39, RAB27A, GLA, IRF1, TRIB1, RALGAPA1, MBP, AOAH, BACH2, TAF1D, CD53, SEC13, SQSTM1, MRPL14, MAL, NFKBIA, PLEKHO1, UBE2L6, PAK2, UBE2D2, CD14, FLOT2, SBDS, RNH1, GSAP, IDI1, PTPN6, MLEC, SSBP4, SET, YWHAB, SIRPB1, SAMD9, BIRC3, IFNGR1, STX11, SQOR, BEST1, AVPI1, HIP1R, IL7R, ST6GAL1, NCF1, REC8, IFITM2, NPC2, SF3B2, TGFB1, ATP6V0C, ARHGAP17, ALDOA, IGSF6, GCH1, RIC1, PPCS, SNAI1, H2BC11, IVNS1ABP, HSPA5, TNFSF13B, CELF2, PHLDA1, FCGR3A, CDK17, NFKBIB, LGALS2, ADAM15, CCL4, OAZ1, EEF1G, MT-ATP6, LIMD2, DUSP10, MFNG, LENG8, PTPRE, PFN1, EIF3F, CMC2, HSPA4, TIMM17B, RPL7A, JMJD6, WDR33, TLN1, PRMT2, ATP8A1, PNKD, ZBTB43, ARL6IP4, NDUFC2, SERPINE1, GPCPD1, PDIA3, YES1, LILRB1, GNLY, PTS, BTG1, SLC25A5, CMTM6, NDUFB5, GADD45GIP1, HACD4, PLAC8, GAPDH, EMP3, BCL3, CCNH, CD44, UQCRC1, FOS, IMPDH1, BCL7C, ZNF207, KIAA0040, HSPE1, PSMD9, PCMT1, COXFA4L3, DCTPP1, PRDM4, HBEGF, HMGCS1, RPS6, CRIP1, PCBP2, LBR, CLIC1, HLA-DQA2, H3-3A, PSMA5, MAFB, CD83, MAPKAPK3, DCTN3, VAMP5, THOC7, PTMA, IER5L, ARRDC2, G3BP2, PRDX3, ACSM3, PURB, NKTR, HLA-DOB, COMMD5, TXK, GABARAP, TENT4B, GZF1, TSPO, PDIA6, PTAFR, GNAI2, CDC123, ATP5PF, SSR3, CALM2, TBC1D7, DHX36, CD180, EIF1, RNPEPL1, ATP6V0D1, OSTC, ATP5MF, DAXX, RPL11, HLA-B, NDUFAF3, KXD1, RPL36A, GNAI3, ATRAID, TOMM22, MRFAP1L1, TAP1, MXD1, TMEM109, UBXN11, SERPINB9, H4C3, MEF2A, APPL1, PTP4A1, GLIPR1, CD79B, POLR2I, RHBDF2, TXNL4A, H3-3B, CTSS, SYK, GPR65, HNRNPH1, PPIB, PPP1R15B, DYNLRB1, ZFP36L2, APBB1IP, RPL3, TNFSF13, COA3, FUNDC2, MICOS10, PSMB8, SYNGR2, ZFP36L1, CHMP1B, UBE2V2, CIB1, CISD3, CCR6, NUFIP2, SATB1, CITED2, PPP1R18, IRS2, RGS19, C12orf75, TMC8, EZR, HEBP1, CD7, SNX2, CD3E, SLFN5, LBH, PLAAT4, KDM6A, RCOR1, IL21R, TIPE2, CRY1, SLC2A3, RPS19BP1, NFE2, FUOM, FOSL2, CCL3, ZNF736, PSMB3, SLC25A36, CDKN2AIP, APH1A, DBI, IFRD1, AZIN1, CRIP2, ATP1B3, TCL1A, DBNL, NDRG1, RPS12, SCAMP2, FCRLA, NDUFA1, MGAT4A, DIP2A, EIF1B, UTS2, IL2RB, ZNF394, TENT5A, HSP90AA1, GCA, ELMO1, CCL3L3, ARHGAP30, SETD5, ARID5A, LTA4H, RPLP0, NDUFB10, PPP2R1A, NDUFB3, KRT10, CEMIP2, PIM3, ISG20, JUN, PLEKHF2, CPVL, DYNLL1, COX5A, CEBPD, SGK1, LGALS9C, CORO1B, CD1D, FRAT2, ACTG1, RNMT, EIF5, BANP, H1-3, PRKCE, HLA-DRB5, SLC31A2, MRPL51, GTF2B, ARID5B, CHD1, CYCS, FPR1, TMBIM4, ITGB2, DNAJA4, CTSC, CD300A, CCNI, TIMM8B, ATP5F1A, PRDX2, SNRPD3, MS4A6A, GPX1, FTH1, STUB1, GNA13, OVCA2, RASGRP2, ANXA5, GAPT, ARF5, COX6A1, LSM10, LAMTOR5, CNPPD1, MT-CO2, RUNX3, ZBTB38, UNC93B1, SRP9, RP9, RCC2, RPS18, MT-CO3, PPDPF, ARPC5, SREK1, UBE2J2, MT-ATP8, CYB5A, MAPK6, TMEM123, DSE, MPG, MOAP1, MRPL34, RYBP, STK17B, H1-10, COMMD8, STARD3NL, EVI2B, OAS1, FOXO3, TYROBP, CXXC5, RPN1, SRSF5, TENT5C, CCT4, P2RY13, CBX4, RAB24, RNF130, METTL9, PTGER4, CSTB, SSR2, HSP90AB1, C1orf162, CSRNP1, SP3, FNDC3B, RIN3, CD40, TNFAIP3, SAMSN1, ATG2A, EEF1D, ANXA6, SSNA1, RRM1, ANKRD44, ANKRD10, PTP4A2, MCTP2, PDE4DIP, MTDH, STIP1, MIS18BP1, SNX9, NFKBID, THAP2, XAF1, SERTAD3, TNFRSF1A, PXN, CYBA, CPPED1, GADD45A, IFIT3, TPT1, RGS16, MIDEAS, CAMK4, KLF10, FKBP1A, ANAPC11, EIF6, MAPK8IP3, NAB2, COX7A2L, DUSP23, PPP1R2, PTMS, CMPK1, PIM1, MRPL57, ADSL, ATP2B1, FCGR2A, ILK, KDM2A, TIMM13, RPL23, UQCR11, PLEKHJ1, TGIF1, TRMT112, TRAPPC1, KIF2A, SLC5A3, NAMPT, ACTR1B, ETV3, LYZ, RPS27L, EIF4A2, ATP5F1C, VSIR, JAGN1, PTPN7, RPL19, EGR1, F13A1, GLTP, POLD4, AREG, BCL7A, PRDM1, ID1, MRPL18, TPI1, HLA-DPB1, ELF1, STX10, ETS1, PRRC2C, MYL12A, UCP2, ENHO, DDIT3, CSKMT, PDLIM2, MFSD1, EIF2AK3, FCER1G, DDX21, TSTD1, DHRS4, ANXA2, TUFM, SLC43A2, AKAP17A, H2AZ2, GZMA, NABP1, RPL27A, MDH2, GDI2, CD81, ARHGDIB, GNB2, KLF4, HBB, ARPC2, MYC, MBNL1, LYPLA2, NAIP, MT-ND4, ARHGAP25, IRF4, SESN1, PTBP1, ZNG1B, MTSS1, RABAC1, CD74, IL18RAP, HLA-C, MAFF, ANP32A, SPIB, COBLL1, ATP13A3, MRPL41, ABHD17A, SNRNP25, KIR2DL1, PPP1R15A, NXT1, PTGER2, LDHB, CCNDBP1, TLE1, CLEC2B, CEBPB, ARHGAP24, PPP4C, RASD1, DHRS3, SRSF8, RASSF5, IL4R, SRSF11, SSH2, TPM4, MICOS13, RGS10, FBXL5, PTGES3, CKLF, FAM174C, C5AR1, APOBEC3G, SELPLG, ATP6V1F, TMEM176B, RAPGEF1, AMPD2, HAPSTR1, PSMD4, JUNB, SMIM12, SNF8, YPEL5, NAPRT, SUSD3, CCS, YPEL3, EHD1, RER1, HSPD1, PPT1, RPL17, CD63, SKIL, PRNP, HSPA9, ISCU, ATP6V0E2, NEK1, ECH1, SH3BP5, NKG7, CLTA, MMADHC, LAT2, CTSD, VPREB3, ATP6V1A, CTSH, ARLN, UQCR10, LSM6, NAAA, ITGAX, CLEC4A, GNG5, CDKN2D, HERPUD1, LPCAT1, IRF2BP2, ASGR1, CNN2, GOLGA4, HNRNPL, CDKN1A, LIMS1, SELENOK, TSPYL2, PRMT9, ZNF706, RELB, EFHD2, TXNIP, DDX24, PSMB6, TSEN34, DYNC1H1, RELT, LYN, SLC35B2, COX4I1, PLD4, NUDT22, CHCHD10, CD52, DNAJB1, IFI44L, MRPL43, YIF1A, COX8A, DCTN2, PHF3, SIT1, DYNLT1, PRMT1, TMX1, CCND3, ZBTB20, S1PR4, APOBEC3A, CAP1, KIR3DL2, BHLHE40, PPM1A, PLIN2, IL16, RILPL2, CLASRP, SF3B1, EIF4E2, PLP2, KMT2E, DOK2, ID3, AP1S2, LY86, SNAPIN, GIMAP1, CD96, DUSP6, TMEM107, DPY30, IER5, M6PR, PID1, RBM8A, FGL2, COMMD7, TRAF3IP3, CLPP, TSSC4, SIAH1, POLR2B, GPAA1, IL2RG, SHISA5, GRHPR, GFOD1, HEBP2, DUSP1, ATP5MJ, PSAP, PRR13, SMAD7, ZNF106, BST2, PDCD6, HMOX1, NPM1, CHMP4B, NR4A1, FNTA, RASGEF1B, RPL10A, TCIRG1, ABLIM1, KLHDC3, ISG20L2, PSMC5, MYLIP, PIGBOS1, SERPINB1, LAMTOR4, MNDA, SMCO4, HSD17B11, FKBP3, RAB5C, HMGN3, ZFP36, H1-4, CMTM7, GADD45B, MYL6, NUDT16, IFI30, ZMAT4, TRIR, METRNL, COX6B1, CCNY, GIMAP7, ZBTB1, HSPA8, CALHM6, RAB31, RPL8, RPS2, TIPARP, POU2F2, RABL6, NCOA4, ADAM8, NR4A2, GPR18, MRPL36, OSM, RAB10, LCK, PLEKHG1, CORO1A, MT-ND2, ACSL1, LAMP1, RBM38, TIGIT, ATP5F1B, S100A4, SCAND1, CDC42EP3, ANKRD37, RPL37A, GSTO1, MED10, PHLDA2, STXBP2, MNT, ATP5MC3, CDCA7L, RAP1A, ZBTB16, ARL5B, CD200, SNX6, KLRC3, PGK1, AQP3, GPX4, TNFAIP2, RBM39, IFI6, ITM2B, INPP5D, SAR1A, PRDX5, EEF1A1, BRK1, JARID2, GADD45G, MZT2B, XCL1, GRN, ATF4, CCNL1, MT2A, IER2, CHPT1, HENMT1, SPINT2, TCP1, TNFSF12, PPP4R3A, CARD16, IFI16, FXYD5, PIM2, PRR7, PKM, SYNE1, RGS2, TIMP1, STAT3, ENO1, CIRBP, CCL5, GMFG, FNBP1, RAB5IF, DNAJA1, GPBP1, IL32, FCN1, VTI1B, CD8B, LYPD3, RNF167, CST3, OPN3, LMAN2, DDX46, IFNG, DHRS7, TMSB10, RRAS2, COX5B, MEGF9, DDIT4, KLHL24, PFKFB3, TFRC, CD302, BIRC2, SNRPA1, ITGAM, PBXIP1, PLK3, ZNF331, ABI3, ELOB, TESC, PSMB10, PILRA, RNF19B, PLAUR, NUDT4, RNF5, COXFA4, LAMTOR1, LYPLA1, KLRB1, PTPRCAP, PDCD5, FOLR3, ZEB2, ELL2, OSBPL5, HSPB1, ATP6V1G1, COX7A2, AURKAIP1, SAT1, NLRP7, MLF2, MDM4, BLVRA, SLC15A4, GPSM3, TSC22D3, GABARAPL1, TMEM35B, DDX39A, MIEN1, MAP1LC3B, BTF3, SRGN, TCEA1, GBP1, CBLL1, EIF3K, VEGFA, RNF125, EAF1, ENC1, SNX10, IST1, AHNAK, PPP1CC, MT-CO1, LILRB3, SERTAD1, TUBB4B, SEC62, SOD2, SLC11A1, GIMAP4, PYCARD, DNAJB6, MT-CYB, U2AF1, NSMCE3, DEDD2, JUND, MIF, LILRB2, MAT2B, ANAPC16, CREM, BACH1, CFL1, SLC66A3, NHERF1, WDR1, UBQLN1, RPL10, SCML1, RBM3, MAP3K2, ANKRD33B, HNRNPF, IMPA2, SUPT4H1, KHDRBS1, SRSF9, ATG3, PNP, NEDD8, APRT, TAMALIN, S100A9, SMDT1, CELF1, CD69, ZNF292, KRTCAP2, MTPN, FLI1, PPBP, XCL2, OSTF1, PSME1, RPS3, KLRF1, EOMES, NDUFA12, YWHAZ, SH2D1B, NCF2, CKS2, SPCS3, ATP5MC2, NFKBIZ, LAG3, GATA3, MACROD2, CNBP, PLCG2, REL, CNOT6L, SEL1L3, KLRC1, POLR2A, DAD1, NFKB1, PMAIP1, CHCHD2, PLEKHO2, CWF19L2, AKR7A2, GLIPR2, RPS26, TP53INP1, SCLT1, PSME2, ABRACL, SORL1, C12orf57, HINT1, TNFSF9, IER3, DUT, SEC11A, SEC61B, POLR1F, GNPTAB, SLC49A4, CTSZ, CYB5D1, DEGS1, NDUFB11, CD37, PGLS, NDEL1, CRTAP, DDOST, UQCRFS1, B4GALT1, FAM177A1, S100A8, OSER1, EIF3E, PGAM1, ZFAND5, TEX264, PAK1, CYB561A3, UBL5, ATP5PB, NXF1, RGS1, EIF4A3, MAT2A, DNTTIP1, BASP1, MS4A7, OST4, LSM2, ALOX5, CCNT1, MT-ND1, MAFG, RCN2, YME1L1, GPBAR1, RPL6, TNFSF14, SDCBP, MANBA, BAG3, SYAP1, RPS8, HLA-DQB1, IL10RA, UBE2J1, RABGGTB, HNRNPC, CSK, MEF2D, TRA2B, TRMO, SERBP1, SPN, NDUFB2, FIS1, SPCS2, IFITM3, HSPA2, ETV6, KLRC2, SH3BGRL3, CX3CR1, PARK7, LYAR, PHF1, ARL6IP5, RHOB, ATP6V0B, CCT6A, SLC7A5, TMEM259, RPS5, RPL7, SLBP, ARRDC3, ASAH1, VNN2, H2AZ1, LRPAP1, DBNDD1, EEF2, BRD2, CAPG, TAF4B, NUP214, MARCKSL1, SF3B5, HSPH1, THEM4, NAGK, TMEM179B, RAB11FIP1, OLIG1, NFKBIE, CD38, SRSF7, ATP6AP2, SOCS3, DCXR, TMEM176A, MRPL20, DUSP5, PRKCA, NGRN, MECP2, HCLS1, NR4A3, ERP29, BANF1, INTS6, EIF3L, ITGA4, EML6, GZMK, ERN1, GK5, IARS2, RGCC, CAPNS1, CD3D, LDHA, CD68, USPL1, REEP5, WDR74, MX1, MTLN, DENND3, DNPH1, HLA-F, SC5D, IRF2BPL, CD27, NFKB2, CLEC7A, TM9SF2, ITGB1, AFF3, CD99, THAP11, PLPP5, AGTRAP, LILRA2, C11orf58, MYOM2, MYDGF, CIAO2A, TMSB4X, PGD, LSM4, IRF2, NAF1, HLA-DRA, ROGDI, NBPF26, NOP53, TRADD, MIDN, ATP5PD, KLF2, BCL2A1, GHITM, NDUFA3, BTG2, NICOL1, NDUFAB1, RPL38, SLC25A6, CACYBP, PELI1, STMP1, RHOG, LYSMD2, LSP1, APOBEC3C, SNRPC, PLEK, IGLL5, HSH2D, NCOR2, SAMHD1, LAMTOR2, ADISSP, MYADM, HECA, FCGRT, RHOA, PDE4D, AQP9, RPS7, GABARAPL2, FKBP8, STAT4, FNIP1, PDE4B, FOSB, RAB3D, CTNNB1, FCMR, B4GALT5, CCL4L2, RPS4X, PHACTR1, ICAM3, CHST11, ANTKMT, RSRC2, ISCA1, IMP3, HNRNPUL1, BTG3, SH3TC1, PSMB1, ERH, RUBCNL, LGALS1, CYBB, ORAI1, TUBA1A, H2AX, RHOH, LRRC25, RPL37, JMY, ANXA11, HADHA, CD160, OGT, MRPL16, UBE2D3, PSMA7, TAGLN2, NSUN6, CDC42, GSTP1, JTB, SARAF, VAV3, SNX17, RNF44, TSC22D2, LITAF, QRSL1, HVCN1, SRP54, IFI35, USP36, RASA3, CXCR5, SELENOH, GNG10, METTL23, ARL4C, MRPS34, CHORDC1, AAMP, SCIMP, MYO9B, UQCRQ, S100A11, HNRNPU, MTCH2, AP2S1, SOCS1, LSM7, CXCR4, STK17A, SFPQ, SLC25A37, MYO15B, PIK3IP1, PTCH2, NFE2L2, RBBP7, PNPLA8, UBC, CLK1, IFIT2, RNF115, BSG, HAVCR2, DNTTIP2, PPIF, PARP1, LIME1, ARF4, CD5, RIPOR2, YWHAH, ELOVL5, GIMAP8, PHLDB3, CYBC1, ETHE1, B2M, RPS27A, RBKS, PIK3R1
Column: mmc1.xlsx-Supplementary_Table_2-Unnamed_1

Genes (66): KRTCAP2, RPS3A, MEF2C, FMNL1, RPL8, HSPB1, ELF1, UQCRQ, CSF3R, AMPD2, DUSP1, RGS19, CITED2, GSTO1, HLA-DQA1, IRF2BPL, CD6, CHMP4B, KLRC3, CTSS, JARID2, SEMA4D, RAB8B, APH1A, RGS10, S1PR1, ZBTB1, CDC42SE1, SNRPC, HLA-DPA1, HLA-C, NR4A2, HLA-DOB, TNFSF10, RPS5, UQCR10, PTGDS, PGAM1, SEC62, ATP6V0E1, ATP6V1A, DYNLL1, UAP1, DYNLT1, CYB561A3, BACH2, LILRA5, AZIN1, CNOT2, IL32, MXD1, IST1, CHD1, STX10, DHRS7, CNPPD1, HACD4, TPRA1, ITGB2, SKIL, CRIP2, DBNL, UBXN11, IER5, NFKBIE, TSSC4
Column: mmc1.xlsx-Supplementary_Table_3-Unnamed_2

Genes (28): TSSC4, CTSS, BACH2, RGS19, IST1, DYNLL1, IL32, PGAM1, RGS10, UAP1, SKIL, AMPD2, DYNLT1, KLRC3, HSPB1, JARID2, CRIP2, STX10, CSF3R, LILRA5, RPS3A, GSTO1, DBNL, OAZ1, RPS5, MEF2C, ITGB2, SEMA4D
Column: mmc1.xlsx-Supplementary_Table_4-Supplementary_Table_4_Plasma_protein_quantitative_trait_loci_pQTLs_and_their_associated_SNPs_in_primary_Sjögren_s_syndrome_pSS

Genes (9): LILRA5, CTSS, GSTO1, CRIP2, TSSC4, HSPB1, SEMA4D, DBNL, UAP1
Column: mmc1.xlsx-Supplementary_Table_5-Unnamed_1

Genes (5): CTSS, GSTO1, HSPB1, SEMA4D, LILRA5
Column: mmc1.xlsx-Supplementary_Table_6-Unnamed_1; mmc1.xlsx-Supplementary_Table_7-Unnamed_1

Paper: PMC11255657
